Source: Rummagene, which extracts columns of genes from supplementary tables. Genes are given as human symbols even where the study used another organism, and not in the table's order.

Genes (6): BSG, CA9, FLT1, FLT4, SLC2A1, VEGFD
Column: 12885_2015_Article_1842.nxml--Unnamed_0
Caption: photomicrographs representative of the expression of each protein. As can be seen in Table **3**  Expression frequencies of the studied proteinsMCT1MCT4CD147GLUT1CAIXVEGF-AVEGF-CVEGF-DVEGFR-1VEGFR-2VEGFR-3

Paper: PMC4630851
